Gene lists read by software from the paper's tables and supplementary files (Rummagene). Names were converted to human gene symbols, whatever the organism studied; row order is not kept.

Genes (882): AADAT, ABCA7, ABR, ACTL6B, ACTN1, ACTN2, ADAM12, ADAM32, ADAMTS16, ADAMTS20, ADAMTS5, ADAMTSL3, ADCY2, ADGRA3, ADGRL2, ADGRL4, ADGRV1, ADRA1B, ADRA1D, ADRB3, AGBL4, AGRN, AK5, ALDH1A2, ALDH1L1, ALDH4A1, ALKAL1, ALX1, AMOTL1, ANK1, ANKK1, ANKRD53, ANO1, ANO3, ANOS1, AOX1, APCDD1, ARHGAP22, ARHGAP40, ARHGEF10, ARHGEF4, ARMH1, ARRDC4, ARTN, ASIC2, AXIN2, B3GALNT1, B3GNT7, B4GALNT2, BAIAP2, BARHL2, BARX1, BASP1, BCAR1, BCOR, BHLHE40, BICC1, BMP4, BMP7, BMPR1B, BNIP3, BRINP2, BTBD3, C10orf90, C1QC, C1QTNF12, C1orf94, CABCOCO1, CABP7, CACNA1B, CACNA1D, CACNA2D1, CACNA2D2, CACNA2D3, CACNB2, CACNG8, CADPS2, CAMK2G, CAND2, CARD10, CARD14, CASKIN1, CAVIN1, CAVIN3, CBLN1, CBLN2, CBLN4, CBX4, CBY2, CCDC169, CCDC177, CCDC178, CCDC68, CCDC85A, CCDC85C, CCN1, CCN2, CCNA1, CCSER1, CD6, CDCP1, CDH1, CDH2, CDH3, CDH4, CDH8, CDK2AP1, CDK5R2, CDKN1C, CDT1, CELF4, CELSR1, CEP15, CFAP221, CFAP90, CHGA, CHL1, CHODL, CHRM2, CHRNA4, CHST13, CHST8, CHST9, CIDEA, CILP2, CIMAP1D, CLDN10, CLDN11, CLMP, CLSTN1, CLVS2, CMSS1, CMTM2, CNGA3, CNN3, CNTN4, CNTNAP2, CNTNAP5, COBL, COL11A2, COL23A1, COL24A1, COL25A1, COL26A1, COL4A1, COL4A2, COLEC11, COX6B2, CPLX2, CPNE9, CPXM2, CR1L, CRAMP1, CRISPLD1, CRISPLD2, CRYAA, CRYBA2, CRYM, CSMD1, CTBP1, CTNNA2, CTNND2, CTTNBP2, CXCL1, CXCL2, CXCL5, CYB5R2, CYP1B1, CYP26B1, CYP2S1, CYP2W1, CYYR1, DAB1, DAB2IP, DACH1, DBP, DBX1, DBX2, DCLK1, DDN, DDX25, DEUP1, DGKZ, DIO3, DIXDC1, DKK1, DKK2, DLC1, DLGAP1, DLK1, DNAH9, DNAJC6, DNALI1, DNER, DOCK1, DOHH, DPP10, DPP6, DPYS, DPYSL4, DRC1, DRD5, DSC3, DSCAM, DUOX1, DUOX2, DUOXA2, DYNC2I1, DYSF, EBF2, EBF3, EDAR, EDIL3, EFNA5, EFS, EGFLAM, EGLN3, EGR3, ELAVL2, ELAVL4, ELOVL2, EN1, ENTPD8, ENTREP2, EPB41L3, EPHA5, EPHA6, EPHA7, EPHB2, ERBB4, ERRFI1, ESAM, ESRP2, ESRRG, EVC2, EYA2, EYA4, FAAH, FAM135B, FAM163A, FAM181B, FAM20C, FAM217B, FAM221A, FAM43B, FAT1, FAT4, FBN2, FBXL7, FBXO17, FBXO39, FCMR, FERD3L, FEZF1, FEZF2, FGF12, FGF18, FGF22, FGF23, FGF4, FGF8, FGFR3, FIGLA, FIGN, FLRT2, FN3K, FNDC4, FOXA2, FOXD3, FOXD4, FOXD4L1, FOXF2, FOXG1, FOXI1, FOXI2, FOXQ1, FRAS1, FRZB, FSCN1, FSTL4, FZD1, FZD10, FZD8, G0S2, GABRA2, GABRA4, GABRA5, GABRB3, GABRG3, GAL3ST3, GALNT13, GALNT17, GALNT9, GALNTL6, GALR1, GATA6, GBX2, GCM2, GDA, GDNF, GFRA1, GHR, GJD2, GK, GLDN, GLP1R, GLRA1, GLRA3, GLRB, GNAI1, GNAL, GNG4, GNMT, GPC6, GPR135, GPR139, GPR143, GPR25, GPR26, GPR39, GRB14, GREB1L, GRHL2, GRIA2, GRIK2, GRIN3A, GRM6, GRM7, GSC, GSC2, GSE1, GSTM3, GSX1, GUCY1A1, GUCY1B1, GUCY2D, HAND1, HAS3, HCN1, HDAC4, HERC2, HEYL, HLA-A, HLCS, HMCN1, HMGCLL1, HOOK1, HOXA6, HOXA9, HOXC12, HOXC13, HOXD1, HOXD11, HOXD12, HOXD8, HOXD9, HPCAL4, HRH3, HS3ST1, HS3ST6, HSPB9, HTR1B, HTR2C, HTR4, HYDIN, ICAM4, ID4, IGF1R, IGFBP3, IGFBP5, IGFN1, IGSF21, IGSF22, INA, INAVA, INHBB, INSC, INSR, INSYN2A, IQSEC3, IRS2, IRX1, IRX2, IRX3, IRX4, IRX5, ISL1, ISL2, ISM1, JCAD, KBTBD11, KCNA2, KCNA4, KCNC2, KCND2, KCNG1, KCNIP4, KCNJ2, KCNK1, KCNK2, KCNN2, KCNS3, KCNV1, KCTD8, KDR, KHDRBS2, KIF12, KIF17, KITLG, KLF4, KPRP, L3MBTL1, L3MBTL4, LAMA1, LAMP5, LBX1, LEPR, LHFPL4, LHPP, LHX1, LHX3, LHX5, LHX6, LHX8, LIMCH1, LMX1A, LOXL1, LRAT, LRATD1, LRIG3, LRP12, LRP1B, LRP5, LRRC49, LSM7, LTBP4, LTBR, LUZP2, LYPD6, LYPD6B, LZTS1, MACROD2, MAD1L1, MAGI2, MAL2, MALL, MAN1C1, MAP1B, MARCKS, MARK1, MAST1, MATCAP1, MDGA2, ME1, MEDAG, MEGF10, MEIS1, MEIS2, MEST, METAP1D, MFAP2, MIB2, MICU3, MIPOL1, MKX, MME, MMP14, MMP16, MOCS1, MOGAT1, MPPED2, MPV17L, MST1R, MSX2, MT1M, MTARC1, MTARC2, MTCL2, MTMR7, MTNR1A, MTSS2, MXRA5, MYO10, MYO1F, MYO3A, MYO5C, MYO9B, MYOD1, MYRIP, NALCN, NCAM2, NCOR2, NEFH, NEFM, NELL1, NETO1, NEURL1B, NFATC1, NFIC, NFIX, NGF, NHLH2, NID1, NKAIN3, NKAPL, NKX1-2, NKX2-1, NKX2-6, NKX2-8, NKX3-2, NKX6-2, NLGN4Y, NOL4, NOS1, NOS2, NOTCH3, NPAS2, NPAS4, NPFFR1, NPHS2, NPR1, NPTX2, NPY1R, NPY5R, NR2E1, NR2F2, NR6A1, NRG1, NRG3, NRK, NRN1, NRXN1, NRXN2, NRXN3, NSUN7, NTM, NTSR1, NTSR2, NWD2, NXPH2, OBSL1, OGDHL, OLIG1, OLIG2, ONECUT1, ONECUT3, OPA3, OPCML, OPRD1, OPRK1, OSBPL5, OTX2, P2RX2, P2RY6, P4HA3, PABPC5, PAK5, PAPLN, PARVA, PATJ, PAX1, PAX3, PAX6, PAX9, PCDH10, PCDH17, PCDH19, PCDH7, PCDH8, PCDHA2, PCDHA7, PCDHAC2, PCDHGA1, PCDHGA2, PCDHGA4, PCLO, PDE1C, PDE3A, PDE4B, PDE4D, PDGFC, PDLIM3, PDLIM4, PDX1, PDZRN3, PDZRN4, PENK, PGLYRP2, PHACTR2, PHOSPHO1, PHOX2A, PHOX2B, PHYHIPL, PIEZO2, PITX1, PITX2, PITX3, PLA2G6, PLA2G7, PLD4, PLK2, PLK5, PLOD2, PLPP2, PLPPR5, PLXDC2, PNPLA5, POFUT2, POLR1G, POU3F3, PPP1R13L, PPP1R14A, PRAC2, PRDM13, PRDM15, PRDM16, PRICKLE1, PRIMA1, PRKAA2, PRKAR1B, PRKD1, PROM1, PRR12, PRR16, PRR18, PRRT2, PTCH2, PTGS2, PTPN13, PTPN5, PTPRB, PTPRD, PTPRG, PTPRS, PTPRZ1, PXDN, RAB32, RAB34, RAB42, RANBP17, RAPGEFL1, RARA, RARRES1, RASGRF1, RASSF4, RBP1, RBP4, RELN, RFX6, RGS17, RGS20, RGS9BP, RHBG, RHOD, RIMS3, RIPPLY2, RNF180, RNF207, RNF208, RNF220, RPL31, RSPH6A, RSPO1, RSPO2, RTEL1, RTKN2, RXRA, RYR2, SACK1B, SALL1, SALL3, SARM1, SBF1, SCARA3, SCG3, SCRT2, SCTR, SCUBE1, SDK1, SECTM1, SEMA3C, SEMA5A, SERTM1, SEZ6, SFRP2, SH3BP5L, SHISA2, SHOX2, SIM1, SIM2, SIX3, SIX6, SKOR1, SLC16A11, SLC16A9, SLC24A4, SLC25A2, SLC25A21, SLC25A47, SLC27A6, SLC2A14, SLC30A10, SLC32A1, SLC34A2, SLC39A4, SLC44A2, SLC5A7, SLC6A11, SLC6A17, SLC7A14, SLC8A2, SLC9A3, SLCO4A1, SLIT2, SLIT3, SLITRK5, SMOC2, SMTNL2, SNCAIP, SNED1, SNU13, SOBP, SORCS1, SORCS2, SORCS3, SOX1, SOX11, SOX14, SOX17, SOX8, SP9, SPAG17, SPART, SPTBN4, SRRM3, SST, SSTR1, ST6GAL2, STAC, STC2, STEAP2, STK32A, STUB1, SULF2, SULT4A1, SYBU, SYMPK, SYN3, SYNDIG1, SYNDIG1L, SYT12, SYT14, SYT6, SYT7, SYT9, TACR1, TAF7L, TAL1, TBC1D9, TBCD, TBX1, TBX18, TBX20, TBX3, TCF15, TDRD10, TDRD5, TDRP, TENM4, TERT, TFAP2A, TGFB1I1, TGFBI, THBD, THBS4, THRB, TJP1, TLX2, TM6SF2, TMC8, TMEM108, TMEM121, TMEM132C, TMEM132D, TMEM171, TMEM179, TMEM229A, TMEM37, TMPRSS9, TMTC1, TNK1, TP73, TPPP3, TRAM1L1, TRAPPC12, TRIL, TRIM58, TRIM71, TRIP10, TRIQK, TRPC4, TSPYL5, TSSK3, TTC22, TTLL10, TTPA, TUBGCP5, TWIST1, UCHL1, UCP1, UGGT2, UGT8, UNC5C, UNC80, UNCX, UPK3A, UPP1, USH1C, UTF1, VAX1, VENTX, VGLL2, VGLL3, VSTM2A, VWA3B, VWA5B1, VWC2, VWCE, VWDE, WDFY3, WDR17, WNT2, WNT5A, WNT9B, WRAP73, WT1, WWTR1, XRCC3, ZAR1, ZBTB16, ZBTB7C, ZDHHC1, ZFHX3, ZFHX4, ZFP2, ZFP28, ZFPM2, ZIC1, ZIC4, ZIK1, ZNF135, ZNF148, ZNF177, ZNF215, ZNF229, ZNF300, ZNF385B, ZNF415, ZNF418, ZNF454, ZNF470, ZNF471, ZNF502, ZNF532, ZNF536, ZNF608, ZNF660, ZNF662, ZNF665, ZNF667, ZNF677, ZNF697, ZNF709, ZNF71, ZNF718, ZNF804B, ZNF831, ZNF841, ZNF844, ZNF880, ZSCAN1, ZSCAN18
Column: 41698_2022_295_MOESM3_ESM.xlsx-DM_memoryCD8Tcells-Genes
Caption: Data Set 2

Genes (193): ABCB10, ACBD5, ACTRT2, ADAM12, ADAT2, ADGRL4, AKTIP, ALPP, ALX3, AMPD2, ANAPC1, ANAPC2, ANKDD1A, ANTKMT, ARB2A, ARSG, ATP6V1F, AURKAIP1, BAG6, BAHCC1, BLVRA, BSN, BUB1, BUB1B, C1QL4, CAND2, CARD14, CBFA2T3, CD38, CDK1, CDK2, CDR2L, CEP112, CEP135, CHLSN, COG3, COL9A3, COQ8B, COTL1, CPXM2, CRABP2, CYFIP2, DCAF10, DDX23, DIP2C, DISP3, DIXDC1, DMRT3, DMXL1, DNAJB14, EBF3, EDAR, EEF1D, EFNB3, EPHB4, ETV7, FAM151B, FAM174C, FAM221A, FBLL1, FBXL16, FBXL7, FBXO30, FDPS, FGGY, FKBPL, FOXO1, FRMD8, FYN, GABRG3, GALNT9, GCC1, GDNF, GFOD1, GNA11, GRB2, GRK6, GSG1L, GSTZ1, HADHB, HNRNPK, HOXB7, HYCC1, IGF2R, IL1RAP, KANK2, KBTBD6, KCNG3, KCTD1, KCTD8, KIF3A, KLF2, LBR, LOXHD1, LPGAT1, LTAP1, MAK16, MED27, MEN1, METTL27, MICB, MORN1, MRC2, MRGPRF, MRPL58, MRPS18B, MSX1, MTMR7, MYBPC2, MYL12A, MYO9B, MYT1L, NAA20, NCOA4, NDUFAF4, NEIL2, NPY, NQO2, NUP153, NUP37, OTOP3, PARPBP, PAX5, PCDHGA2, PDCD6, PEA15, PGBD5, PGM2L1, PHF12, PIK3R2, PIP4P1, PIP5K1C, PITX3, PPARGC1B, PPP1R13L, PPP6R1, PRDM16, PRLHR, PRPF40B, PSKH2, PSMB9, PSMD13, PTPRF, QTGAL, RALGAPB, RBMXL2, RCE1, RGMA, RGPD4, RNF138, RNF212, RRM2, RXRA, SCAF11, SCPEP1, SEC61A1, SH3PXD2B, SHISAL2A, SHOX2, SHROOM3, SIN3A, SKA2, SLC27A3, SLC5A10, SOCS4, SOX1, SPATA20, SPTBN4, SPTY2D1, STAT1, STAU1, TFAP2A, TFCP2L1, THAP9, TMEM132E, TMEM50B, TRIM26, TSN, TTL, TUFM, TXNRD1, UBAC2, USP42, WFIKKN2, YKT6, YY1AP1, ZBTB22, ZDHHC5, ZFYVE1, ZNF324B, ZNF445, ZNF786, ZNF79
Column: 41698_2022_295_MOESM3_ESM.xlsx-DM_naiveCD8Tcells-Genes
Caption: Data Set 2

Genes (44): ADAM12, AEBP2, BICDL2, CAMTA1, CEP170, CHD9, DIP2C, DNAJB1, DOP1A, DSCAM, FEZF2, FKBP10, FOXG1, GHSR, GNAS, KIAA1549L, KLF6, LOXHD1, LPXN, MED16, NCAPD3, NUDCD3, OSR2, OTX2, PDE9A, PER2, PHLDB1, PRRC2A, RABEP1, RFX2, SH2B1, SLC43A2, SLC61A1, STAU1, TNNT3, TPRN, TRAPPC9, TSLIG3C, ZBTB7A, ZC3H10, ZC3H3, ZFR2, ZNF135, ZNF669
Column: 41698_2022_295_MOESM3_ESM.xlsx-DM_eosinophils-Genes
Caption: Data Set 2

Genes (51): ANKRD17, ARHGEF16, ATP11A, C19orf25, CACNG1, CALHM1, CBS, CDK5R2, CNPY1, DDX10, DNAJB6, DTNBP1, FRYL, GATA5, GPR137C, H6PD, IFT140, ILF3, INPP5A, JPH3, KDM3A, LPCAT2, LYNX1, MTRES1, NCAPD3, NEIL2, NFXL1, NHLRC3, NQO2, PCDHGA2, PDZD8, PLEC, RNF213, SH3BP5, SHISA9, SIM1, SIRT1, SPTBN1, SYNPO, TERT, TIGD1, TNPO2, TRAPPC9, TRIP13, TSSC4, UBE3D, UGCG, VDAC3, VPS26B, WDR90, ZFR2
Column: 41698_2022_295_MOESM3_ESM.xlsx-DM_monocytes-Genes
Caption: Data Set 2

Genes (1293): A4GALT, AACS, ABCA3, ABHD11, ABHD8, ABI3, ABLIM2, ABR, ACADS, ACHE, ACOT4, ACSF3, ACSS1, ACTB, ACTL7B, ACTN1, ACTN3, ACTN4, ACTR3, ACTRT2, ADAM22, ADAMTS10, ADAMTS15, ADAMTS16, ADAP1, ADARB2, ADCY9, ADD3, ADGRA1, ADGRB1, ADGRD1, ADIRF, ADM5, ADO, AFAP1, AGAP1, AGRN, AIDA, AJAP1, ALAS1, ALDH3B1, ALDH3B2, ALDH4A1, ALOX5, ALOXE3, ALPG, ALPK1, ALPP, AMIGO1, AMOTL2, ANKLE2, ANKRD11, ANKRD30BL, ANKRD36B, ANO1, ANO2, ANO7, ANP32A, AP1B1, AP2A1, AP2A2, APCDD1, APCDD1L, APH1B, API5, APOA4, APOBR, ARFGAP2, ARHGAP12, ARHGAP45, ARHGDIA, ARHGDIG, ARHGEF10, ARHGEF16, ARHGEF19, ARID3C, ARL4C, ARMC9, ARSD, ARVCF, ASAP2, ASB2, ASB4, ASPG, ASPSCR1, ATCAY, ATG16L2, ATG2A, ATG7, ATOH1, ATP11A, ATP13A1, ATP2A3, ATP2B2, ATP6V0B, ATP6V1A, ATP6V1H, ATP9B, ATXN2L, ATXN3, AURKAIP1, AXIN2, B3GAT1, B4GALNT4, B4GALT7, BABAM2, BAG6, BAHCC1, BAHD1, BAIAP2, BAIAP3, BANP, BASP1, BBIP1, BCAM, BCL2L12, BEAN1, BEND7, BHLHE40, BICDL1, BICDL2, BLCAP, BNIP3, BORCS8-MEF2B, BRCC3, BRDT, BRF1, BRI3, BRPF3, BRSK1, BRSK2, BSN, BTBD17, C12orf42, C1QC, C1QL4, C1QTNF12, C1QTNF4, C1orf146, C1orf159, C1orf198, C21orf58, C3orf70, CABP7, CACNA1A, CACNA1C, CACNA1G, CACNA1H, CACNA1I, CACNA2D4, CACNB3, CACNG1, CACNG6, CALCR, CALHM1, CALML3, CALY, CAMK2B, CAMSAP3, CAMTA1, CAND2, CAPN10, CAPN2, CARD14, CARMIL2, CASKIN1, CASKIN2, CBFA2T3, CBLN4, CBY2, CCAR2, CCDC138, CCDC159, CCDC40, CCDC85C, CCM2L, CCN2, CCND1, CCZ1B, CD151, CD47, CD58, CD6, CD81, CDC14C, CDC42BPB, CDC42BPG, CDC42EP1, CDC42EP4, CDH23, CDH24, CDH4, CDH5, CDHR5, CDK5R1, CDKN1A, CDKN1C, CELF5, CELSR1, CELSR3, CENPF, CEP170B, CERS2, CES1, CFAP77, CHAD, CHD4, CHID1, CHLSN, CHMP1A, CHPF2, CHRNA3, CHST1, CHST13, CHST15, CHTF18, CHUK, CILP2, CLDN6, CLDN9, CLIC6, CLMB, CMPK2, CMTM3, CNGB1, CNOT6, CNTN5, CNTNAP2, CNTNAP3, COASY, COBL, COG1, COL11A2, COL18A1, COL23A1, COL4A2, COL5A1, COL5A3, COL6A1, COL6A3, COL9A2, COL9A3, COLEC11, COLGALT2, COX19, CPD, CPLX2, CPNE7, CPTP, CPXM2, CRACD, CRAMP1, CREBBP, CRHR2, CRTAC1, CRYAA, CSMD2, CSNK1D, CSNK1G3, CSPG4, CTBP1, CTBP2, CTCFL, CTDNEP1, CTDP1, CUX2, CXCL5, CYS1, DACH1, DACT1, DACT2, DAP, DAPK3, DAXX, DAZAP1, DCAF4L2, DCAF5, DCUN1D4, DEF8, DGKE, DIP2C, DIRAS1, DISP3, DIXDC1, DLGAP1, DLGAP2, DMXL1, DNAAF3, DNAH10, DNAH17, DNAJB6, DNAJC3, DNAJC5, DNMT3B, DNMT3L, DOCK1, DOCK6, DOK2, DOK7, DPF1, DPP6, DPP8, DPYSL4, DRD5, DSCAML1, DSE, DUS1L, DYNC1H1, DYNLRB1, DYSF, EBF3, EBF4, EDAR, EEF1A2, EEF2, EFNA2, EGFL7, EHBP1, EHD2, EHMT1, EID3, EIF4G1, EIPR1, ELFN1, ELFN2, ELOA2, EMC10, EMID1, EML2, EML3, EMX2, ENO2, ENPP1, ENPP7, ENTPD6, ENTPD8, EOMES, EP400, EPHA2, EPHB2, EPHB4, EPPK1, EPSTI1, ERF, ERGIC1, ERICH1, ESPNL, ESRRB, ETHE1, EVPL, EVX2, EXD3, EXOC2, EXOSC8, EYA2, EZR, F10, FAM131B, FAM170B, FAM174C, FAM184B, FAM20C, FAM217B, FAM228A, FAM50B, FAM53A, FAM53C, FAM89A, FANK1, FASTK, FAT1, FBLN2, FBLN7, FBN2, FBRSL1, FBXL7, FBXO2, FBXO3, FBXW4, FBXW5, FEM1A, FGF18, FGF22, FGF6, FGF8, FGFR3, FGFR4, FGFRL1, FHDC1, FHOD3, FIBCD1, FIGNL1, FKBP10, FLCN, FLNC, FLOT1, FLT4, FLYWCH2, FMN2, FNDC1, FNDC11, FOXC2, FOXN3, FOXS1, FRG1, FRMD6, FSCN2, FUOM, FURIN, FUT3, FUT5, GAA, GABBR1, GABRG3, GAD2, GALNS, GALNT9, GAR1, GATA6, GBE1, GDF1, GDF2, GDF5, GET1, GFI1, GIPC1, GJA3, GLDN, GLI2, GLI3, GLRA1, GLRX3, GLT1D1, GNA11, GNA15, GNAL, GNAS, GNG4, GNG7, GPR12, GPR137C, GPR153, GPR155, GPR157, GPR162, GPR17, GPR20, GPR27, GPR37, GPR4, GPR45, GPRC5B, GPS1, GPSM1, GRAMD1B, GRAMD4, GRB10, GRB2, GREB1, GRID1, GRIK2, GRIK5, GRIN1, GRIN2D, GRIN3B, GRM2, GRM4, GRM6, GRM7, GRSF1, GSE1, GSTO2, GUCY2D, GZF1, H2AC13, H2BW2, HAGHL, HAPLN4, HDAC4, HDGFL1, HDHD5, HDIP1, HELZ2, HERC2, HEY2, HHIPL1, HIC1, HIF3A, HIGD1A, HLA-DQB1, HLA-DQB2, HLA-F, HM13, HMGN3, HNF1A, HNRNPF, HNRNPK, HOXA9, HOXB7, HOXB9, HOXC4, HOXD10, HOXD4, HP1BP3, HRH3, HSD17B1, HSPG2, HUNK, HVCN1, IDH3G, IDUA, IFI6, IFITM5, IGF1R, IGF2BP1, IGF2BP3, IGFN1, IGSF9, IL17RA, IL17RD, INCA1, INF2, ING2, ING5, INPP5A, INPP5E, INS-IGF2, INSM1, INSR, INTS1, INTS15, IRAK1BP1, IRF2BPL, IRGC, IRX4, ISL1, ISM2, ITGAL, ITGB2, ITGB4, ITPK1, ITPKA, ITSN1, JAG2, JAK3, JAKMIP3, JAZF1, JMJD8, JPH3, KALRN, KANK2, KCNA3, KCNA5, KCNA7, KCNE4, KCNF1, KCNG4, KCNH6, KCNK12, KCNK17, KCNN3, KCNQ1, KCNQ2, KCNQ3, KCNQ4, KCNS2, KCNT1, KCTD15, KDM3A, KDM4B, KIAA1549, KIAA1549L, KIF1A, KIF1B, KIF26A, KIF27, KIFC1, KIFC3, KLC1, KLF6, KLHDC4, KLHL17, KLHL21, KLHL24, KLHL29, KLHL35, KMT2A, KNDC1, KPRP, L2HGDH, L3MBTL1, L3MBTL4, LAMA5, LCK, LCN10, LDHAL6B, LDLRAD4, LDLRAP1, LFNG, LGI4, LHX6, LIAS, LIF, LIMS2, LINGO1, LMF1, LMF2, LMNA, LMTK1, LONP1, LOX, LOXHD1, LPAR5, LPCAT1, LPIN1, LRATD1, LRFN2, LRP5, LRP8, LRRFIP1, LRRK1, LSM7, LSP1, LSR, LTB, LY9, M1AP, MAB21L4, MACROD1, MAD1L1, MAGI1, MAML3, MANEA, MAP2K2, MAP3K10, MAP3K14, MAP4, MAP7, MAPK15, MAPRE3, MAPT, MAST1, MAT2B, MBD3, MBP, MCF2L, MCU, MDM4, MEAK7, MEGF6, MELTF, MEPCE, MEST, METRN, METRNL, METTL21A, METTL26, MGARP, MGAT4B, MGAT5B, MGRN1, MIB2, MIER1, MIGA1, MINDY1, MKNK2, MLLT1, MLST8, MMEL1, MMP14, MMP17, MMP23B, MMP28, MMP9, MN1, MOCS2, MORN1, MOSMO, MPDU1, MPG, MRC2, MRGPRE, MRGPRF, MRI1, MRPL54, MRPS2, MSANTD1, MSH5, MSH6, MSI1, MSL1, MSRA, MTCL1, MTCL2, MTMR14, MTMR7, MTSS1, MTSS2, MTUS1, MUC4, MUC5B, MXD3, MYBPC3, MYC, MYH10, MYO10, MYO15A, MYO1D, MYO7A, MYO7B, MYO9B, MYOM2, MYT1, MYT1L, NAA30, NAA60, NACC2, NALF1, NBEA, NCCRP1, NCLN, NCOR1, NCOR2, NDFIP1, NDUFA3, NDUFS7, NECTIN1, NETO1, NEU4, NEURL1B, NFASC, NFATC1, NFIX, NFKB2, NFXL1, NFYA, NGLY1, NHERF2, NKD1, NKX2-8, NKX6-2, NLGN4X, NMBR, NMRK2, NNT, NOP14, NOTCH1, NOTCH3, NOTUM, NPAS4, NPBWR2, NPEPL1, NPM2, NQO2, NR1D1, NR2E3, NRL, NRXN1, NRXN2, NSD1, NSMF, NTF3, NTM, NTN4, NUDCD3, NUP210, NXN, OAZ1, OBSCN, OBSL1, OCA2, OCIAD1, ODAD1, OGA, OLFM1, OLFM2, OLFML2A, OLFML2B, OLIG3, ONECUT1, OPHN1, OPLAH, OSBPL5, OSR1, OTOP3, OTX2, P2RY6, PABPC3, PACS2, PACSIN1, PALM, PAPLN, PAQR8, PARN, PARVA, PAX7, PC, PCBP3, PCDH8, PCDHA2, PCDHB12, PCDHGA1, PCDHGA4, PCGF3, PCID2, PCNT, PCSK2, PDCD1, PDE10A, PDE3A, PDE4D, PDK2, PDZRN4, PEA15, PEG3, PELI3, PER2, PEX3, PFKFB4, PFKL, PGS1, PHAF1, PHF1, PHKB, PHLDA2, PHLDB1, PHOSPHO1, PIAS4, PIDD1, PIEZO2, PIF1, PIM3, PIP4P1, PITRM1, PITX2, PKN1, PLAU, PLCH2, PLD4, PLD6, PLEC, PLEKHA6, PLEKHG4B, PLEKHO2, PLK4, PLOD3, PLXNA1, PLXNA3, PLXNA4, PLXNB2, PMEPA1, PNLIPRP2, PNMT, PNPLA5, POC5, PODNL1, POLH, POLRMT, POM121L12, POMGNT2, POMT2, POP4, POU4F2, PPAN-P2RY11, PPM1J, PPM1M, PPP1CA, PPP1R26, PPP2CB, PPP2R5C, PPP3CC, PPP6R2, PRAME, PRDM11, PRDM15, PRDM16, PRDX6, PRF1, PRKAA2, PRKAG2, PRKAR1B, PRKCE, PRKCZ, PRKN, PRM2, PRMT8, PROC, PROKR2, PRR15, PRR23C, PRR5, PRRX2, PRTN3, PRXL2B, PSMA8, PSME3, PTDSS2, PTK2, PTK6, PTPN12, PTPRCAP, PTPRF, PTPRN2, PTPRS, QTGAL, RAB2A, RAB40B, RABL6, RAD21, RAD51AP1, RADIL, RALGAPA1, RALGDS, RALGPS1, RAMP3, RANBP2, RAP2B, RASA3, RASIP1, RAVER1, RBBP8NL, RBCK1, RBFA, RBFOX1, RBFOX3, RBM38, RBM4, RBM44, RBM8A, RBMXL2, RBMXL3, RBP3, RCBTB1, RCOR2, REC114, REM2, RFX2, RGL3, RGMA, RGPD1, RGS12, RGS19, RGS3, RHBDF1, RHEB, RHPN1, RIF1, RIMS2, RIN3, RIPK1, RIPK4, RIPOR1, RNF126, RNF13, RNF207, RNF39, RNF8, ROBO2, ROBO3, ROR2, RPH3AL, RPL28, RPL39L, RPS15, RPS6KA3, RPTOR, RRAGC, RREB1, RRM2B, RSPH14, RTKN, RTN4R, RTN4RL1, RUNX3, S100B, SACK1F, SACK1H, SALL3, SAMD11, SBF1, SBNO2, SC5D, SCARF1, SCRIB, SDK1, SDK2, SDR42E1, SEL1L, SEMA4B, SEMA4C, SEMA7A, SERINC4, SETD5, SF3B6, SFMBT2, SGCE, SH2D3A, SH3PXD2A, SH3PXD2B, SHC2, SHISA6, SHROOM3, SIGIRR, SKI, SLC12A5, SLC12A7, SLC15A4, SLC16A1, SLC16A10, SLC17A7, SLC18A3, SLC22A11, SLC22A17, SLC2A10, SLC2A4RG, SLC35F1, SLC37A1, SLC39A14, SLC39A4, SLC39A7, SLC39A8, SLC43A2, SLC43A3, SLC44A1, SLC44A2, SLC45A1, SLC45A4, SLC47A1, SLC49A3, SLC5A10, SLC6A1, SLC6A16, SLC6A18, SLC6A19, SLC6A4, SLC8A2, SLC9A3, SLCO4A1, SLIT2, SMAD6, SMAD7, SMC3, SMCO4, SMPD3, SMTN, SMTNL2, SMURF1, SMYD3, SNPH, SNRPD3, SNRPF, SNRPN, SNTA1, SNTG2, SNX27, SNX29, SNX8, SOCS1, SORBS2, SORCS2, SOX1, SOX18, SOX8, SPIRE2, SPMAP2, SPMIP5, SPNS2, SPOCK1, SPSB1, SPSB4, SPTBN1, SPTBN2, SRF, SRGAP3, SRP54, SRP9, SRRM2, SSR2, SSTR1, SSTR3, SSTR4, ST14, STAC, STAC2, STEAP3, STK10, STK11, STK32C, STKLD1, STMN3, STRA8, STRBP, STYX, SUCLA2, SUN1, SURF6, SV2B, SYCN, SYN2, SYNCRIP, SYNPO, TAF10, TAF4, TAFA5, TAOK2, TAS1R3, TBC1D16, TBC1D17, TBC1D22A, TBC1D24, TBCD, TBKBP1, TCF23, TCF3, TCF7L2, TECTA, TEDC2, TEF, TENM2, TENT4A, TERT, TESC, TEX101, TEX29, TFCP2L1, TFDP1, TGIF1, TGM3, TIAM2, TIMM13, TIMP2, TIMP4, TIPE1, TIPIN, TJP2, TLL2, TM4SF5, TM6SF1, TM7SF2, TMBIM4, TMCC2, TMEFF1, TMEM125, TMEM132A, TMEM132D, TMEM134, TMEM145, TMEM170B, TMEM201, TMEM240, TMEM259, TMEM44, TMEM51, TMEM53, TMEM65, TMEM82, TMPRSS9, TNFRSF10B, TNIP2, TNK2, TNNT3, TNPO2, TNR, TNRC18, TNXB, TP73, TPSD1, TRABD, TRAK2, TRAM1L1, TRAPPC9, TRIM2, TRIM28, TRIM42, TRIM46, TRIM50, TRIM8, TRIO, TRIP13, TRPM4, TRPM5, TRPV1, TSNARE1, TSPAN4, TTC21B, TTC38, TTC9B, TTLL8, TTLL9, TTYH3, TUBB, TUBGCP3, TXLNA, TYMP, U2AF1, UBE2D1, UBE2K, UBE2Q1, UBL5, UBTD1, UGT1A10, UNC5D, UNC79, UNC80, UNC93B1, UQCC4, URB2, USP36, USP40, USP6NL, UTP3, UXT, VARS2, VAV2, VENTX, VIPR1, VPS52, VSNL1, VWA1, WDR45B, WDR46, WDR47, WDR82, WDR90, WFIKKN2, WFS1, WNT11, WNT5A, WNT6, WNT9A, WSCD1, WWC1, XKR6, XPNPEP1, YIPF2, YME1L1, ZAR1, ZBTB11, ZBTB12, ZBTB16, ZBTB46, ZBTB7C, ZC3H10, ZC3H14, ZCCHC12, ZCCHC14, ZDHHC14, ZDHHC23, ZEB1, ZFAND1, ZFAT, ZFP36L1, ZFR2, ZFTRAF1, ZFYVE21, ZFYVE27, ZIC1, ZMYM5, ZNF10, ZNF100, ZNF135, ZNF177, ZNF213, ZNF217, ZNF219, ZNF300, ZNF331, ZNF385A, ZNF423, ZNF454, ZNF467, ZNF469, ZNF488, ZNF503, ZNF516, ZNF575, ZNF581, ZNF597, ZNF618, ZNF629, ZNF639, ZNF653, ZNF668, ZNF706, ZNF71, ZNF717, ZNF776, ZNF783, ZNF787, ZNF835, ZNF837, ZSCAN1, ZSCAN5A
Column: 41698_2022_295_MOESM3_ESM.xlsx-DM_neutrophils-Genes
Caption: Data Set 2

Genes (56): ABCA2, CBX2, CDH13, CLDN6, COBL, CYP4X1, DAGLA, EGLN3, EYA4, FBLL1, FBXL7, FEZF2, FKBPL, GABBR2, GDNF, GLI2, GSE1, HCN4, HEYL, HOXA9, HOXC10, IRX2, KCTD1, KIF17, KIF26A, LRP1, LRRC8E, MEDAG, MINAR1, NALCN, NEGR1, NNT, NXN, OLFM2, OMP, PALM, PDGFC, PHC1, PRDM16, PRKAG2, PRRT4, REC114, RGS20, RYR1, SATB2, SBNO2, SECTM1, SEMA4B, TBX5, TFAP2A, TMEM51, TSNARE1, UCHL1, WNT9A, ZNF300, ZNF469
Column: 41698_2022_295_MOESM3_ESM.xlsx-DM_naturalkillers-Genes
Caption: Data Set 2

Genes (247): ABCC8, ADAM22, ADGB, ADGRA1, ADGRA3, ADORA3, AGAP1, AGBL4, AHNAK2, ALKAL1, ALPL, AMH, AMN, ANK1, ARHGEF17, ARL4C, ARSD, AVPR1A, BARX1, BCR, BDNF, BSN, BSX, CABCOCO1, CACNB2, CACNG8, CBX4, CCBE1, CCN1, CCNJL, CDH13, CDH8, CIART, CLDN11, CLSTN2, CLVS2, CNTN1, CNTN4, COL23A1, COX6B2, CPXM2, CPZ, CTNNA2, CTSA, CXCL1, CYP26B1, CYP26C1, CYP2S1, DAW1, DBP, DCLK2, DGKI, DMRTA2, DNAH9, DPP6, DPYSL5, EGR3, ELAVL4, EPHA5, EPHX3, ERBB2, ERN2, EVX1, F7, FA2H, FAM20C, FAM53A, FAM53C, FBXO39, FEZF2, FFAR4, FGF14, FIGN, FREM3, GALNT17, GATA4, GDF6, GFRA1, GGTA1, GLRA3, GNMT, GPR6, GRB10, GRIA2, GRIN2A, GRM1, GRP, GSX1, HAAO, HHIPL1, HLA-A, HMGCLL1, HMX2, HRH2, HS3ST2, HTR4, HTR6, ID4, IGFBP7, IGFBPL1, INS-IGF2, IQSEC3, IRX1, ISL1, ISL2, ISYNA1, JAM3, KCNH3, KCNJ12, KCNK10, KHDRBS2, KIAA1217, LAMP5, LAYN, LCORL, LTBR, LUZP2, LYNX1, LYPD1, MADCAM1, MAGI1, MARVELD1, MCTP1, MEGF10, MMEL1, MMP14, MMP24, MSX1, MT1A, MTMR7, MYH14, NALCN, NAV1, NCAM1, NDRG4, NEBL, NET1, NETO1, NEXN, NKX2-4, NPR3, NR4A3, NSMF, NTM, NTN1, NXPH1, OLIG2, ONECUT1, OPRK1, OTX1, PAK5, PAX3, PCDHA7, PCDHAC1, PCDHGA4, PHACTR1, PHACTR2, PHYHIPL, PITX2, PLIN1, POU4F3, PPP2R5C, PRAC2, PRDM13, PRDM14, PRDM16, PRLHR, PTPN14, PTPRN, RAB37, RAB3C, RAPGEFL1, RASGEF1A, RELN, RNF175, RSPO4, RTBDN, RTEL1, SASH1, SCTR, SERTM1, SEZ6, SFMBT2, SFRP4, SGPP2, SH3BGRL2, SHF, SIM1, SIRPA, SIX2, SLC30A10, SLC6A11, SLC6A3, SLC7A14, SNTG2, SOX1, SOX11, SOX8, SPEG, SPHKAP, SPRY2, SPTBN4, SRCIN1, SRD5A2, SRRM3, SRRM4, STK32B, SVEP1, SYNDIG1L, SYT9, TAFA5, TBX2, TBX5, TDRD10, TEAD1, TFAP2B, TFPI2, TLR2, TLX2, TLX3, TMEM132D, TP73, TRH, TRIL, TRIM15, TRIP10, TRPC4, TSSK3, UNC5C, VSTM2A, VSX1, VWC2, WNT5A, ZBTB16, ZBTB18, ZBTB8B, ZDHHC1, ZFP2, ZFP42, ZIC1, ZIC4, ZIC5, ZNF177, ZNF229, ZNF354C, ZNF454, ZSWIM2
Column: 41698_2022_295_MOESM3_ESM.xlsx-DM_regulatoryTcells-Genes
Caption: Data Set 2

Paper: PMC9304422 (part 2 of 2)
